Source: Rummagene, which extracts columns of genes from supplementary tables. Genes are given as human symbols even where the study used another organism, and not in the table's order.

Genes (25): NTS, COL13A1, RBM14, HMGCS1, PAPPA, GREM1, STXBP3, PHLDB2, CES1, TAFA1, CIRBP, ALDH1A2, IGFL1, PTBP2, AGT, IRF6, SUN1, ARVCF, LAMB1, DSEL, CREB5, CENPC, LDLR, PIK3R1, SPON1
Column: mv-v14-1401.nxml--Gene_Symbol
Caption: qRT–PCR. The primers used in qRT–PCR and fold changes of genes were listed in **Table 2**  Verification of the data by qRT-PCRNDST4CRHKCNC3STAT4WNT5AGABRA1NQO2CAMK2ACREB5DPYSL3PIK3R1SCN3BHRKALDH1A2

Genes (14): ALDH1A2, CREB5, STAT4, CRH, GABRA1, HRK, PIK3R1, KCNC3, DPYSL3, NDST4, NQO2, CAMK2A, WNT5A, SCN3B
Column: mv-v14-1401.nxml--Gene
Caption: qRT–PCR. The primers used in qRT–PCR and fold changes of genes were listed in **Table 2**  Verification of the data by qRT-PCRNDST4CRHKCNC3STAT4WNT5AGABRA1NQO2CAMK2ACREB5DPYSL3PIK3R1SCN3BHRKALDH1A2

Paper: PMC2493024
